Paper: PMC7336735
Source: Rummagene, which extracts columns of genes from supplementary tables. Genes are given as human symbols even where the study used another organism, and not in the table's order.

Column: MGG3-8-e1228-s001.xlsx-Лист_1_-_lipofuscinosis-Unnamed_1; MGG3-8-e1228-s001.xlsx-Лист_1_-_lipofuscinosis-Unnamed_12
Caption: genes. A list of all identified variants and their allele frequencies are shown in **Supporting Information**  Supplementary Material  Click here for additional data file
Genes (13): ATP13A2, CLN3, CLN5, CLN6, CLN8, CTSD, CTSF, DNAJC5, GRN, KCTD7, MFSD8, PPT1, TPP1
